Gene lists read by software from the paper's tables and supplementary files (Rummagene). Names were converted to human gene symbols, whatever the organism studied; row order is not kept.

Genes (46): VNN1, LGR4, COL23A1, PIK3R6, JUP, DTX1, CCL2, FMN1, FGGY, SEMA6B, PNOC, ADGRG3, MYO1F, PDE6H, LPAR1, ZBTB46, CD14, SNX29, RASAL1, MPZL3, LYN, TREM1, COL16A1, RAB37, RBM47, SLA, SFXN5, ADGRE3, DMXL2, SLC2A6, LHFPL2, MAFB, LRG1, HK2, SOCS3, DLEC1, NAMPT, CLU, NEO1, SLC8B1, THBS1, PPP1R16B, NRP1, ITGB2, TNFAIP3, CACNA1D
Column: 44321_2025_296_MOESM3_ESM.pdf-0-SARM1

Paper: PMC12514269
